Paper: PMC13583975
Source: Rummagene, which extracts columns of genes from supplementary tables. Genes are given as human symbols even where the study used another organism, and not in the table's order.

Column: mmc4.xlsx-ST_3_5_B_cells_DV_DE_UP_Pthw-Genes
Genes (5): CXCL13, C1QB, CRACR2A, C1QA, CORO1A

Column: mmc4.xlsx-ST_3_14_SMCs_DV_DE_DN_Pth-Genes
Genes (8): TXNIP, CCNYL1, DDX17, SRSF5, MYOM1, KDM5D, RRS1, TGM3

Column: mmc7.xlsx-ST_6_24_ENs_DE_DN_Pthw-Genes
Genes (5): ABCA5, SLC22A17, CHCHD2, NR4A1, PTMS

Column: mmc7.xlsx-ST_6_26_ILCs_DE_UP_Pthw-Genes
Genes (5): CD53, ZAP70, MTMR9, IGF2, SRGN
